Paper: PMC10112874
Gene lists read by software from the paper's tables and supplementary files (Rummagene). Names were converted to human gene symbols, whatever the organism studied; row order is not kept.

Column: Supp_TableS1-S34.xlsx-Supplementary_Table_S1-3-Table_S1_Sequence_information_of_docking_domains_used_in_docking_domain-PD1_tail-SMASh_vectors
Caption: (2xSH2 domains) in MP71-Zap70 2xSH2-PD1tail-SMASh-IRES-EGFP were replaced with the codon optimized sequences listed in **Supplementary Table S1**  Supplemental data
Genes (30): CD244, SH2D1B, CTLA4, SLA, SHC1, LY9, BTLA, SLAMF6, SLA2, SHB, TRAT1, SLAMF1, SLAMF7, TIGIT, SIGLEC9, CXADR, SIRPA, SIGLEC11, CD22, HAVCR2, CRK, CD84, LCP2, SIGLEC6, PECAM1, SH2D2A, LAG3, SH2D1A, DOCK2, SIGLEC5
